Source: Rummagene, which extracts columns of genes from supplementary tables. Genes are given as human symbols even where the study used another organism, and not in the table's order.

Genes (14): IPO8, PPARG, SLC2A4, PRDM16, ADIPOQ, INSR, SLC2A1, METRNL, TGM2, CPT1B, IRS1, IRS2, SLC2A3, UCP1
Column: 41467_2020_Article_16878.nxml--Transcript
Caption: For human cohort **2**  Sequences of primers used for qPCRADIPOQCPT1BINSRIPO8IRS1IRS2METRNLPPARGPRDM16RNA18SN5SLC2A1SLC2A3SLC2A4TGM2UCP1Cpt1bDio2MetrnlPparaPpargPpiaPrkaa1Rn18sSlc2a4

Genes (36): ZNF106, SIK2, SLC2A12, PIK3R1, ENPP1, SLC2A4, RFX6, INPP5K, IRS1, ADGRF5, VAMP2, FABP4, CYB5R4, GOT1, ADIPOQ, SLC2A3, SLC2A7, STAT1, ADIPOR2, CAV2, SLC2A1, SLC25A33, ANKRD26, ADRA1B, EIF4EBP2, HIF1A, PPARG, RAB10, PDK4, NUCKS1, SLC2A2, PRKAA1, DENND4C, PIK3CA, LEP, MCU
Column: 41467_2020_16878_MOESM4_ESM.xlsx-Figure_1D-NAME

Genes (12): IRS2, PPARA, INSR, CPT1B, METRNL, SLC2A4, IRS1, PRDM16, UCP1, TGM2, SLC2A3, SLC2A1
Column: 41467_2020_16878_MOESM4_ESM.xlsx-Figure_1G_and_S2D-Transcript

Genes (96): MTOR, FGF10, PDE3B, TRIP10, PRKAG2, DRD1, GCKR, PYGB, FBP2, TSC1, CEBPA, VAMP2, G6PC1, MKNK2, PIK3R2, IRS2, RARRES2, PPP1CC, PTPN11, SLC2A7, PYGL, ARPP19, LIPE, NUP155, PIK3R1, PIK3R5, SLC25A33, SHC4, SLC2A12, PRKACA, FLOT2, MAPK9, PCK2, EIF4EBP2, PIK3R3, SESN2, MAPK3, AKT2, RFX6, HNF1A, RPTOR, PPARG, PPP1CB, SLC2A4, SLC2A2, AKT1, NUP88, PRKAR2A, FABP4, AKT3, AACS, SLC2A3, SLC2A1, SLC2A8, CALM2, SLC2A13, INSR, ARAF, CRK, PRKAG1, MAPK1, ADIPOQ, PRKACB, PIK3CA, NUP43, PRKAR2B, CBL, SIRT1, CALM1, GRB2, ADIPOR2, SLC2A10, INPP5K, ACACB, DENND4C, SOS1, FASN, POM121, GSK3B, SIK2, EXOC7, SORT1, IRS1, PHKB, LEP, RAB4B, CREBL2, SREBF1, PIK3CB, PRKAB1, FLOT1, SLC2A6, CAV2, PCK1, TBL1XR1, TSC2
Column: 41467_2020_16878_MOESM4_ESM.xlsx-Figure_S2B-NAME

Paper: PMC7303125
